Paper: PMC4861601
Source: Rummagene, which extracts columns of genes from supplementary tables. Genes are given as human symbols even where the study used another organism, and not in the table's order.

Column: elife-12677-supp1.xlsx-Table_S1_txt-gene_symbol
Caption: of the 3 sgRNAs with the strongest phenotypes for each gene (Figure 1A and **Supplementary file 1**)  Table S1.CRISPRi sgRNA annotations, activity scores, and target site MNase signal, related to Figure 1.DOI: http://dx.doi.org/10.7554/eLife.12677.013
Genes (1529): DCTN2 GPN3 HADHB CPSF1 STIL XPNPEP3 CDC7 RPS27 DCTN1 GTF3C3 INSIG1 CHMP3 TAF6L DPH6 TSC22D1 SNRPG AFG2A NAMPT KIDINS220 MED9 POLR2H RPL23 RRM1 PPP1R15B HSPA8 MED31 MRPS24 MTPAP TEDC1 TTI2 TEX10 TBCD AGPS MED28 MYSM1 DDX24 RBBP5 RPL27A MIS18BP1 GRAMD1A MRPL19 MRPL57 POLD2 MRPL44 CYCS KDELR1 UTP6 ATP6AP1 MICOS10 RPS18 PAF1 XRCC6 SRP19 TKT EIF3H UTP20 NDUFV2 CTCF GAB2 SKA1 DDX6 UQCR11 CREB1 ZMYM3 CEP120 GTPBP4 TIMM17A PTTG1 RPL7A ZBTB14 HYLS1 UXS1 WDR48 TBPL1 WDR77 SAMM50 PPP2R2A DDX23 SETD5 RPS5 MRPL24 KPNB1 COPB2 VPS35L PSMC2 CDK1 MAPKAP1 GLOD5 DHDDS GCN1 COPZ1 PNPT1 NEDD1 SNRNP70 ATPAF2 TOX4 VMA21 DCTN5 IMPDH2 ZNF830 NONO CBFA2T3 SLC25A37 TAF2 SNAI1 POLR2G OCIAD1 BCLAF1 ZC3H8 MRPS18C MPHOSPH6 PSMA3 PTPN7 SAE1 CASP8AP2 SENP1 SSB ANAPC13 PLAA DMAC1 RPL24 SOD1 TRAPPC13 FDX1 LTO1 BAK1 SLC16A10 ARCN1 MTOR FAM32A EIF1AX YLPM1 BRIP1 RRP9 COX17 SDHC ELOVL6 PA2G4 GTF2A1 RPS24 ATF6 POLR2D MTMR9 MNAT1 CENPT MRPS28 MFAP1 KICS2 GTPBP10 ZRSR2 POLG2 MAGOH E4F1 MCTS1 UQCRB FARSB KCNK5 TYMS DMAC2 INTS5 HAUS8 ZNF699 SEC23IP RAB5C MCPH1 ZMAT2 RPL26 STAT5A TMEM126A CHEK1 ING5 GFI1B NSMCE4A LAMTOR1 TRIQK NDUFA10 CHMP6 CENPC MRPL3 NDUFS4 AARS2 POLR2K RRAGA MRPS30 MCM4 MRPL32 GTF2A2 POLRMT GTF2E1 NOC3L SMU1 TUBGCP3 RBMX2 CINP LARP7 DMAP1 NCBP1 TANGO6 PNP RTRAF CDC16 RNGTT RPL10A DYNC1H1 RARS2 MRPS18A NOP10 RNF214 SPOUT1 MRPL13 RPLP2 HSCB EIF2AK3 RPLP1 RPL32 UTP4 RPL36 CDC5L SDE2 MRPL58 PDCD11 BNIP1 PNISR GAR1 RAD9A KLF1 BUB1 RPL37 RAMAC CPAP DNASE1L1 MRPL42 UBXN4 SURF4 LAS1L CPLANE2 CHMP2A CNEP1R1 PLAGL2 CYP51A1 NMD3 KRR1 NSMCE1 MTHFD2 ATXN10 KAT2A IP6K2 CPSF3 KDM1A SKIC8 TRAPPC5 LUC7L3 DHCR24 RIC1 PSMD4 MMD SNX27 COX11 DONSON GNL2 MTIF2 PGD GTF2H3 RSL1D1 FKBP15 TAF7 PBX2 BUB1B RPL8 WDR3 C12orf60 WARS2 MRPS18B TCP1 CCNT1 SNW1 UBA3 GPI NDUFAF1 IQUB RRM2 CLNS1A GOLT1B SEC22B UFL1 MRPL16 TRMT10C RPRD2 RPL11 FLII RIF1 MSI2 MED24 POLR2I CIT PMPCB ATR RPS28 COX18 DDX56 RPL35A HJURP ATP6V1B2 SSU72 TIMCC NDUFB7 NDUFC1 EFTUD2 WDR5 COPS7B RMND1 CDK6 ATP5F1E NAT10 SAP18 MIPEP PRPF3 CCNB1 NBAS INPPL1 VBP1 MTCH2 MARS2 ADSL ABCC1 SEC61B FARSA XRCC5 KANSL2 NDUFB1 ALAD COX16 NEDD8 CDC40 EIF3I KEAP1 HUS1 EIF5A SEH1L BRCA1 UBA2 CSTF1 WDR26 PDHA1 GALK1 EBNA1BP2 WAPL HYPK TMEM209 CCT4 UPF1 CARF API5 COPB1 DDX27 MED11 PTCD1 PDSS2 PPIE HAUS7 PDHB PABIR1 TMEM161B NCAPG PGK1 EIF6 STAG2 NDUFA8 PDCD7 UBE2T MRPL22 EPG5 COX6C EPC1 FLAD1 NACA SEC23B CHAF1A STRIP1 POLA2 DCTD RPS13 LONP1 PHB2 UTP25 INCENP ISCA1 FTSJ3 EIF3G HEATR1 MED27 TRIM28 TTK MRPL17 MRPS23 CYC1 DARS1 POLE2 FASTKD4 ABCB7 UBE2M WDR20 FDPS CSNK2A1 MRPL52 WDR75 MTX2 SRRT FOXK1 SMNDC1 GART MBD3 GNL3 CCND3 H2AC20 TTC1 CSTF2 MRPL45 EIF2B3 PFDN2 MAD2L1BP DNM2 SNRPF HBS1L LSM11 EIF2B2 POLE RPF1 SKA2 PLRG1 AURKB EIF3B NOPCHAP1 LSM2 TSC22D2 CENPI PPCS IKZF3 NAA38 SUGT1 DNTTIP2 GTF2F2 IDH3A TUT7 MRPL30 TMED10 TCOF1 RBBP8 VCP TRNAU1AP RUVBL1 ACTR8 MED8 NUP93 POLA1 TIMM22 RBM6 ORC4 MYBL2 CSTF3 ADSS2 PHB1 NFYC NCBP2 MTHFD1 ARHGAP11A SMC2 PKM NAA50 ELOF1 POLE4 PRELID3B MTERF3 NGDN SCYL1 CHERP BRCA2 UBR4 ERAL1 EMC2 AIFM1 DICER1 PEX7 SLC29A3 MRPS11 TIPIN INTS12 BUB3 TUBGCP4 IGBP1 WDR44 FH COA3 KIF23 RFC4 MTRF1L IL11RA SOD2 NSDHL TONSL TASP1 DAZAP1 FSAF1 SLC4A11 LEO1 GEMIN8 UFM1 EIF3J U2AF1 ZCCHC9 UQCC1 NANS MCM3 PALB2 RBM48 TSEN2 EXOC2 HMGCS1 HK2 ADAT2 ALYREF CDC20 SFPQ MRPS16 CHCHD4 BTF3 FIS1 STN1 NUDT21 POLR3B COPS9 COMMD10 PSMC1 ALKBH8 ATP6AP2 MBTPS2 NUP54 NRF1 TMX1 DHX15 ELOVL5 ASCC3 PSMA4 TXN SRSF7 TICRR NSRP1 CENPM VPS53 H3C15 RPAP2 CDCA8 PHGDH OGT RARS1 DCP2 SCO1 ESRRA PFAS SMC1A UNC50 EIF2AK1 WNK1 NDUFB10 PWP2 TMEM126B TACC3 MRPL46 MAP2K3 MRPS6 SLC12A9 CUL2 MCL1 HARS2 ZMAT5 NUTF2 EIF4G1 ERH GATB NOL8 LSM10 KIF11 TBCE ZNF281 SPI1 TUBB CHD4 ELP4 CENPW HSPA9 SNX13 SLC7A1 SLC25A10 GON4L ZC3H18 GALT GRPEL1 NDUFB8 SPC24 NDUFA1 ZC3H13 MRPL39 KAT7 SLC25A51 PSPH GCLC GOT1 IGF2BP1 TUBE1 BCL2L1 CDC23 SACM1L ATP5PB MRPL34 FANCB ATP5F1A LSM6 COPA SNUPN ATP6V1C1 TAF8 GNL3L PABPN1 RPL30 NDUFV1 GINS3 MBIP RIOK2 GPN2 FANCG KIAA1191 PSMA5 SGO1 RPL39 NDUFAF5 MRPL33 SKA3 TAF1A NPC2 SRFBP1 DNAJA3 MRPS12 WDR70 RPS23 PTMA ESF1 PMF1 METTL17 SMG7 DDX51 RPL15 CAD PPA2 RAD21 SNRPB2 RFC5 ZCRB1 MASTL PMF1-BGLAP RMI1 STXBP4 CCNJ SPC25 COPS4 PRSS12 ARIH1 PHF5A TAMM41 C2orf15 INO80 PRPS1 KCNQ5 STAT5B ROMO1 SLC7A6OS TFAM ISY1-RAB43 RPA1 POLR1G MRPS9 SCAF4 NIFK GFPT1 COG6 ILF3 RBM10 SRSF10 PRIM1 TIMM8B TARS2 ANAPC4 CDC27 TIMELESS MED12 MRPL18 NUP205 PLK4 RACGAP1 DHX37 EXOSC4 TAL1 CENPE RPL12 CENATAC TUBG1 RPA3 CSDE1 RPL10 DENND1A SLC18B1 PHLPP1 MDH1B DUT RBBP6 YTHDC1 PIGF FAF1 KCTD16 GNE CACTIN EIF2B4 ATF5 TSFM POLD3 SYVN1 COQ2 SNIP1 INTS9 ARL2 VPS13B FBXO5 DLST UPF2 CDK12 SRBD1 UBE2E1 CDC26 UMPS PRPF4 EIPR1 RPL34 MED17 HSPA5 CCT8 DET1 RPP38 KIF2C NUP43 PI4K2B SAMHD1 DDX46 SSBP1 PFKP DSN1 SEC61A1 OXA1L RANBP3 RPL21 THRAP3 NUDC PARL SUPT5H CTDSPL2 MEAF6 EPN1 SNRPE ATAD5 DTL SLC38A5 HCCS TBC1D31 MED1 UTP15 DR1 LOXL2 TAF1 RFK RFC3 BUD13 CLSPN SF3B1 RPL28 LRIF1 BDP1 FIP1L1 MRPL43 CCDC51 MYBBP1A ABHD18 WDR91 CHIC2 TUBGCP5 CLTA EXOSC10 SPTLC2 NDRG3 THOC6 KMT2B DAP3 PLEKHH3 HNRNPU DNM1L PQBP1 PRPF18 ADPRH NKAP TRMT5 SCFD1 NDUFS1 POLR1F CS NAA25 C17orf100 ECT2 PSMB6 HNRNPC IDH1 SFXN1 COG7 MRPS2 RPP30 RBM22 CNOT1 ZNF511 PSMA7 EIF5B SUPT6H GEMIN5 GINS1 IWS1 ARGLU1 OGFOD1 B3GALT4 CCT3 MAP4K5 RPRD1A POLN EXOSC6 BABAM2 TRA2B BCAS2 LIPT1 MAGEA3 NHLRC2 PSMD7 TIMM8A ATP5PD CRLS1 HUWE1 PSMC6 IFITM1 NDUFA2 RHOBTB1 BMS1 RCL1 RNMT CSE1L WDR43 FUT4 SLC4A7 VARS2 PPOX REXO2 SPAG7 PSMA6 RAB35 EXOC4 INTS15 H1-4 MTFMT KIF20A CENPA CCDC174 SNRPD1 GTF2H4 PAN2 PEX5 DENR CRIPT HACD2 MRPL15 MCM10 HSP90AB1 EIF3C CNBP TTC27 DKC1 UBE2S RPS19BP1 PUM1 MED19 MCUR1 PDRG1 BOD1L1 EIF3D IK ZNF622 PRPF39 MZT1 SLC35A1 SNRPD3 SLC6A6 CMAS LAMTOR2 PRRC2C RPS29 SLC1A5 NDUFA9 RINT1 SOS1 IPO13 KCMF1 FCF1 MRPS10 MTA2 POLR3A RAN DNAJC17 SUCO ARL1 WDR11 IARS2 IFT74 SKIC2 GINS4 XRN2 ST3GAL2 POLR2A FAU PPP1R35 TMA7 GPN1 HAUS4 MED23 ADPRM NDUFB4 CENPK LIN7C ATP5MF-PTCD1 COPS5 POLR1H GFER SLC25A36 RPL14 PSMC4 CCDC157 MRPS21 PRORP PPIL1 PMVK TBCA GEMIN2 NSMCE3 TADA1 WDR33 IFITM2 PARS2 INTS4 LETM1 RPL27 CEP350 DPH2 SEC13 MAU2 FDX2 HMGCR CENPF YIPF5 VARS1 RNASEK RRP12 CUL3 CARS2 KIF18A GADD45A CWF19L2 ATF4 SMC5 NPAT NFU1 CHCHD5 MAT2A RPL38 RPS27A NDUFS8 OS9 SP1 KIF14 RPL36A-HNRNPH2 CLPP FOLR3 PTBP1 TUBA1B PTPN1 CENPP EMG1 USE1 PSMB7 SLC30A9 TFRC MRPL36 CEP152 NFE2L1 DLGAP5 CWC22 PRIM2 ZNF518A AKT2 EXOSC9 SPTSSA SDAD1 CDC73 IARS1 UBE4A RBM25 SQLE PHF20L1 MRPS22 WDR36 CCDC6 ATP1B3 NOC2L SNAPC1 TOP2A DDX11 MTX1 PRRC2A NCAPD2 SRM FBXO42 CXXC1 TRAPPC8 DYNC1I2 NUP85 RRN3 TASOR TPX2 CDIN1 LDB1 FDFT1 DSTYK COPE RPL31 GRSF1 ABCE1 MRPS35 CCT6A MED21 RPL19 AARS1 DDI2 IER3IP1 TELO2 PDZD11 GCLM SF3B3 BORA RBMX DPH1 CPSF4 SRSF1 RPS14 DYNLRB1 AFG3L2 WBP11 SNRPC MANF MRPL10 TMEM167A C1QBP MRPS27 TMEM242 LTN1 UBE2I NUP160 NCOA6 TFB1M CEP63 RAD17 TSR2 RPL29 DPY30 GHITM TBCB OMA1 DCAF7 MRPL9 KDM3B SEPHS2 NAE1 EEF2 TUFM MTREX IMMT PET117 ATP5MJ ARID2 LAMTOR4 SLC35F2 SMC3 NVL CREBBP HAUS3 CKAP5 SPAG5 RAD51 PAPOLA OGDH IMP3 NF1 MAPK14 GLE1 INTS8 SMN2 RPS4X RAE1 POP5 CDCA3 PPIH PPAT GLS ATP6V1F BOLA3 CCAR1 NEDD8-MDP1 GBF1 MYB B4GALNT1 ADO PHF21A FBXO28 ZBTB10 ZWINT VPS29 TFAP4 PDS5B C6orf136 TOP3A MRPL35 METTL16 TOMM5 MED16 FBL NUF2 CDKN1C HMG20B MSTO1 HAUS5 TTC4 NELFE LSM5 VPS72 DHX9 GATA1 PPWD1 TMX2 CYB5B ETF1 DCTN4 DELE1 TAF4 RBM42 POLG RMP64 SUCLG1 ARRB2 RPL35 EIF3A CEP192 CTNNBL1 APOOL MED7 PEX19 TRPM7 RPP40 RABGGTB RTF1 LSM12 DHODH BPGM METTL3 MED18 CCT2 GEMIN4 OPA1 NUP35 STEAP3 RPL3 DERL2 KCTD10 PRPF6 SMG5 MCM3AP DDX18 SLC71A1 PAFAH1B1 NOP2 SEL1L COG3 NUP62 AATF POLD1 RPL36A NGLY1 HAUS1 CAMLG PIGO KIF4A CLPB HSPE1-MOB4 TIGD1 COPS6 MTRES1 SF3A1 DUSP12 AURKA PPP2R1A ATP6V1G1 RBFA MRGBP RPL5 USP39 THAP11 RPS10-NUDT3 POLDIP2 DHX29 BIRC5 CCNC HIKESHI RPRD1B ANAPC5 ETS2 EIF2B5 LARS2 RNF20 EXOSC2 C18orf32 PES1 UBE3D CANX EEF1G PRMT1 FBXO8 TNPO1 CWC15 FASN TIMM9 MRPL11 DMTF1 NDUFAB1 NRBP1 TIMMDC1 SF3B6 ANKRD17 POLR2B CPSF2 EXOSC3 CCDC32 BARD1 DLD NDUFC2-KCTD14 GSS ZNF445 DCTN3 COPS2 MAP3K4 ZNHIT6 ATP1A1 TRAPPC11 CHAF1B MVD INTS3 ATRIP ATAD3A COX5A RAD9B ZNF451 SLC25A46 EIF3K MRPL55 DNAJC24 VPS35 ETNK1 RBM4 RNF113A SREBF2 TSLIG3B TOMM22 VPS16 TIMM50 G3BP1 GNPNAT1 DHX16 OAZ3 KARS1 MICOS10-NBL1 NOL10 LTV1 BCCIP PRMT5 SLC66A1 THG1L KHSRP SHOC2 GNPAT ACBD3 MRPL50 NOP58 SLC39A9 H3C14 NDUFB11 NIP7 CCNK PSMB5 TERF2 SUCLG2 CMTR2 RPA2 SLC35A2 ORC1 PGAM1 GIGYF2 RALGAPA1 RPL13 DIAPH1 MSMO1 ATP5MK MIS12 GTF2H5 CLTC EIF3M CPSF6 EXOSC5 MED22 PYROXD1 MRPL14 MRPS15 THOC7 ZIC2 SPDL1 ZC3H11A MIMS1 MAX ENO1 WDHD1 GET3 TIMM23 TREX2 PSMD12 MLLT1 NDUFB2 PAXBP1 NOL6 EIF3F TRRAP RPL4 CAPZB PPRC1 RPL17 ATP5MF SUPV3L1 MRPL37 CARS1 ABCC4 ACTR10 YPEL5 ACTL6A POLR1D MRPL27 MED10 EIF4A1 EIF4E RBM17 XPR1 EMSY USP37 RPS15A CABIN1 PNN NUP58 PSMD6 RPS6 ACTR5 MRPL54 GTF2H1 TM9SF2 MED14 PSMA2 ESPL1 SLC38A2 RGP1 DNAJC19 TIMM23B NUBP1 HIRIP3 SF3B2 SNRNP48 DDRGK1 RPS20 TTI1 CHCHD1 MCAT TRIP12 SMN1 CTC1 PSME3 TMEM147 TOPBP1 VMP1 RPL6 SLC43A3 RPSA TIA1 MTBP UBA1 HSD17B10 XPO1 DDX54 ZNF574 SSRP1 PDE12 SF3B5 SLC35B1 TRERF1 OSGIN2 ALG14 VPS13D RPF2 ATP6V1A LARS1 EFR3A RPTOR IVNS1ABP AQR MMS22L RRS1 EIF3E MTG1 NOLC1 IPO7 UBAP2L PHF20 EPC2 RBM28 ALG13 NOL11 RFC1 LYSET PRPF8 SMC6 MRPS5 NMNAT1 ZW10 PSMA1 PITRM1 PSMD1 HPS5 CTDP1 VDAC1 RAB14 MRPS33 LIAS ATP5F1B WDR7 NLE1 UBAP1 ISCA2 PTCD3 MED30 ITFG2 ACACA MCM6 SNRNP200 TCERG1 RTCB SNRPB MRPS17 METAP2 TPK1 TMA16 POLR1E VPS54 RPAP1 FAM50A MIX23 EXOC7 NRDE2 UTP3 PPARGC1B DHX8 COX7C TGIF2 ST3GAL5 CBLL1 CEP135 DDX52 DDOST CCDC22 VPS4A PWP1 MRPS25 TRAP1 CEP295 GTF2B BTAF1 DNA2 FASTKD2 HSD17B12 BORCS6 PRPF19 STIP1 NOL9 ORC5 PRDX3 NDUFS5 UPF3B CDKN2AIP MMP24 PWWP2A LAMTOR5 MRPS14 DBR1 PAN3 EIF4G2 THOC5 MTF2 MCM2 MIS18A RPL9

Column: elife-12677-supp2.xlsx-Table_S2_txt-gene_symbol
Caption: Bassik et al., 2013 and tested Cas9-expressing cells for resistance or sensitivity to ricin (**Supplementary file 2**)  Table S2.Ricin tiling library sgRNA annotations, phenotype scores, and target site MNase signal, related to Figure 2.DOI: http://dx.doi.org/10.7554/eLife.12677.014
Genes (49): SYNCRIP ARF1 VPS53 UGP2 TRAPPC8 ARL1 MCL1 SMC3 QSOX2 HEATR1 TRAPPC11 SCFD1 SURF4 SAR1A SEC22B PSMC6 RAB1A WDR11 ST3GAL4 GOLGA1 COG1 COPA PRKDC ILF3 RAB1B ILF2 SEC24C YIPF5 TM9SF2 C17orf75 IGF2R SEC16A SEC23IP SEC23B CREBBP RAB2A EIF6 COPB1 RAB5C COPZ1 RAD21 VPS54 CARM1 SEC24A COG3 TUBA1B CCT7 GBF1 ARCN1
